Paper: PMC12450346
Gene lists read by software from the paper's tables and supplementary files (Rummagene). Names were converted to human gene symbols, whatever the organism studied; row order is not kept.

Column: bbaf463.nxml-Table_1-Genes
Genes (49): CSMD3, SDK2, CD1C, RBM14, USP13, IL33, LRP1B, POF1B, PIWIL1, YIPF6, CDKN2A, SLC43A2, AKT1, CCPG1, ARID1A, SLC16A8, PHB1, EIF4EBP1, PGAP3, SRSF11, ZNF652, HUWE1, MAP3K1, TTC7B, PIK3R1, RUNX1, GATA3, IDH1, CHIC2, NTHL1, CTNNB1, CSMD1, TTN, PTEN, PNMT, GPRASP1, AADACL4, APC, FAM9A, PTRH2, ATAD1, MAP3K9, SYNE1, PPP1R1B, PIK3CA, SLC24A1, RIDA, DHX40, TP53

Column: bbaf463.nxml-Table_2-Parent_gene
Genes (8): AKT1, PHB1, PTEN, DHX40, APC, USP13, PIK3CA, PTRH2

Column: bbaf463.nxml-Table_2-Child_gene
Genes (34): PNPLA2, SH3GL2, EXPH5, IL33, RUNX1, PNMT, CCPG1, AKT1, PPP1R1B, ATAD1, PIK3CA, PTEN, LRP1B, USP13, SLC16A8, TP53, SYNE1, AADACL4, SLC43A2, MAP3K1, YIPF6, POF1B, TTC7B, CHIC2, HUWE1, SLC24A1, GATA3, PIK3R1, GPRASP1, TTN, PIGA, ATP2A3, APC, RIDA
